Gene lists read by software from the paper's tables and supplementary files (Rummagene). Names were converted to human gene symbols, whatever the organism studied; row order is not kept.

Genes (10): AKT1 ALB BCL2 CASP3 EGFR GAPDH HIF1A SRC STAT3 TNF
Column: v1.xml-TABLE_1-Gene_name

Paper: PMC13529976
